Paper: PMC11889536
Gene lists read by software from the paper's tables and supplementary files (Rummagene). Names were converted to human gene symbols, whatever the organism studied; row order is not kept.

Column: EMI-27-e70073-s001.xlsx-Table_S6-Unnamed_2
Genes (6): ALDH7A1, ALDH5A1, SPAG1, PCK1, ENO1, ALDH4A1

Column: EMI-27-e70073-s001.xlsx-Table_S7-Unnamed_2
Genes (11): AGXT, MAP3K14, PC, SHMT2, GRHPR, CAT, MDH2, PCK1, ALDH7A1, AGXT2, ALDH4A1

Column: EMI-27-e70073-s001.xlsx-Table_S7-Unnamed_4
Genes (16): ATP5PB, NNT, MDH2, GRHPR, PC, CAT, NDUFS3, MAP3K14, VDAC2, ALDH7A1, COX5A, CDC42, COX4I1, NT5C3A, PCK1, UQCRC2

Column: EMI-27-e70073-s001.xlsx-Table_S7-Unnamed_5
Genes (6): SUCLG1, GAPDH, TPI1, ALDH7A1, PCK1, GRHPR
